Gene lists read by software from the paper's tables and supplementary files (Rummagene). Names were converted to human gene symbols, whatever the organism studied; row order is not kept.

Genes (5): BBS9 SUPT20H SSNA1 PLAC8 NUCLEOLIN
Column: 41467_2024_54912_MOESM3_ESM.pdf-6-C13

Paper: PMC11615228
